Paper: PMC11955523
Source: Rummagene, which extracts columns of genes from supplementary tables. Genes are given as human symbols even where the study used another organism, and not in the table's order.

Column: 41467_2025_58340_MOESM4_ESM.xlsx-Figure_1D-Unnamed_1
Genes (8): ATP5PF F10 F11 F3 F5 F7 F8 F9
